Paper: PMC11146628
Source: Rummagene, which extracts columns of genes from supplementary tables. Genes are given as human symbols even where the study used another organism, and not in the table's order.

Column: jhc-11-975.nxml-Table_1-Target_Gene
Genes (30): HGF GLS CDK5 TXNDC9 KDR MDM2 GRN SOX4 KAT5 IQGAP1 EGFR PABIR1 SEPTIN11 BOLA2 SQSTM1 PTPMT1 GPC1 PHGDH NCOA5 ASPH EEF2 ZNF384 WNT10B NSD1 NFE2L2 LMNA ADSL PLK1 NSUN2 CXCR4
